Paper: PMC10811953
Source: Rummagene, which extracts columns of genes from supplementary tables. Genes are given as human symbols even where the study used another organism, and not in the table's order.

Column: Table_2.docx-0-Gene
Genes (5): APOD FBXO43 COL1A1 RUNX2 GAPDH
